Gene lists read by software from the paper's tables and supplementary files (Rummagene). Names were converted to human gene symbols, whatever the organism studied; row order is not kept.

Genes (11): APOBEC3F APOBEC2 APOBEC3A APOBEC1 APOBEC3D APOBEC4 APOBEC3B APOBEC3G APOBEC3C APOBEC3H AICDA
Column: pbio.3002718.s019.xlsx-Data_A_Previous_Screen_Data-Cytidine_Deaminase_Results_in_Previous_Ribosome_Biogenesis_Related_Screens; pbio.3002718.s020.xlsx-Figure_S2B-Fig_S2B_APOBEC_family_member_percent_change_tumor_vs_normal_tissue_in_mRNA_expression_x-axis_and_percent_change_in_median_survival_y-axis

Genes (5): POLR1A NOL11 APOBEC4 RPL4 APOBEC3A
Column: pbio.3002718.s019.xlsx-Data_B_siRNAs-Gene_Symbol

Genes (14): BTBD10 ARL5A AVPI1 LENG8 CCND3 PREPL CMPK1 REV3L MTHFD1L PI4K2A MYO16 ARID1A GPC1 ANXA4
Column: pbio.3002718.s019.xlsx-Data_F_Top_16_sites-Gene_Name

Genes (181): ACTN4 ITGA3 TGOLN2 REV3L QSOX1 CHTOP HLA-A LDLR RAB6A TFCP2L1 FUS TBC1D8 PLEKHA6 LAMC1 SYT8 HMGA2 HIVEP2 SLC16A1 APBB2 ITGA6 CDC42BPA POLR2B APPL2 ITGA2 GOLGA3 TFRC NOP9 AP2A2 DDX17 PI4K2A FOXO3 PTPRA AGRN XKR6 TMBIM1 DCAF5 PREPL AK3 SYNE2 ADARB2 VEGFA MAML2 CD59 SLC7A6OS RALGAPA1 EFNA5 ZNF565 YME1L1 ZNF664 CDKN1A PRR5-ARHGAP8 AHNAK PNRC2 TPM1 TASOR2 CLDN1 LDHA MTHFD1L KCTD7 GABRB3 PUM3 PKNOX1 SUN1 TMEM14C KIAA1671 CHD8 BNC1 PTMA UBR5 INTS7 PCBP2 ZNF117 SPTAN1 GPATCH2L IGF1R DNAJB6 CNOT7 TES UBE2G2 ZNF91 XPO6 SRPK2 ESYT2 SYN3 CHD4 GRN HSPG2 FGD4 SQSTM1 THRAP3 CCND3 RBM39 AHNAK2 MDM2 ELK3 ACTR2 SEC31A SBNO1 TAF2 ST14 LENG8 CHORDC1 ANKDD1A TRIM56 ANXA4 BAZ1A PCDH11Y PFKP TBC1D16 TIMM17A RAD21 PARP4 CCM2 HYOU1 PRRC2B MATR3 ZNF195 EXT1 ZFR ANXA2 DNAH14 UBE2E3 MYO16 CANX PCMTD1 NAV2 CCAR2 NSUN2 FAM193B DYRK1A IMMP2L TUBB6 GPC1 TSC22D2 TWIST2 SOD2 TAB2 CDH13 CUL4A NPDC1 POR SPRR1B CSDE1 ZBTB7B ZNF254 PPARGC1B RAB3GAP2 WDR26 AKAP13 ARL5A PHYKPL UPF2 ARID1A DMTF1 BTBD10 FAT1 SETD2 RRBP1 STARD13 SNX19 LUC7L FAT2 TLE1 CMPK1 BCL9L JPH2 URI1 CTTN AVPI1 SAA1 KANK1 POLR2A CLCA2 CPNE3 RAC1 GOLGB1 GNS FBXO22 ARB2A LARS1 ZC3H12C
Column: pbio.3002718.s019.xlsx-Data_G_nuclear_variants-Gene_ID

Paper: PMC11257408
